Paper: PMC8920452
Source: Rummagene, which extracts columns of genes from supplementary tables. Genes are given as human symbols even where the study used another organism, and not in the table's order.

Column: ACEL-21-e13563-s001.docx-0-Gene
Caption: CpGs compared with those on the autosomal and ChrX counterparts (p < 0.001, Figure **S1**)  Supplementary Material  Click here for additional data file
Genes (7): DDX3Y, EIF1AY, NLGN4Y, PCDH11Y, SRY, TBL1Y, TMSB4Y
